Source: Rummagene, which extracts columns of genes from supplementary tables. Genes are given as human symbols even where the study used another organism, and not in the table's order.

Genes (1370): DNAI4, TSKU, HYDIN, SPTLC2, MEF2C, CCDC33, FRMD4B, ATP2A3, MYCN, BNC2, AFF2, ZNF704, MSI1, SYNGR3, CILP, NANS, ERBB3, GIPC1, LARP1B, RARG, PLVAP, GGT6, EDNRB, EIF5B, BEST1, PURB, RBM46, GLIPR2, FNDC3A, ZNF208, RAB36, GUCY1A2, ZNF142, EZH1, MKNK2, CYB5D2, MNT, RPS6KA1, GPALPP1, PAK6, SLC40A1, EGR3, ZMAT2, SRSF12, KLF12, ARX, CSTF3, C2orf69, LRTOMT, MOSPD2, USP10, ZFP62, CACUL1, ELAVL2, TNRC6B, ODF2, NR4A3, MAN1A1, CTSS, NFIB, DYNC1LI2, AGTR2, RTP1, CXCL8, MARVELD3, RHOJ, DISP3, NPC1, GAN, PCYT1B, TXNDC2, FAM13C, RAB14, ZDHHC15, USP46, SLC6A17, POLK, ADAMTS6, UBR3, VPREB3, PGA4, ZNF814, C2, SEC61A2, RIPOR1, ARHGEF11, CREBRF, LRIT1, SRRT, MED1, ATAD2B, MPHOSPH9, TMEM86A, ALG5, UBE2Q2, PNMA8B, CELF5, HECW2, SLC6A3, CDHR4, LCMT2, TACR1, PAG1, IRF1, IRF5, ERVW-1, CRIM1, HLA-DQB2, ACP6, NCOA7, EVPLL, TIPARP, ANKRD6, NOL4L, TNKS2, SLITRK3, CREB5, ZBTB37, NLRP3, SYNPO2, FSD1L, GDF11, MARK2, GNG13, TMTC2, CCDC88A, DDX6, NFX1, CXCR4, CDK16, CADM4, OPHN1, G6PC2, NEK9, FAM47E-STBD1, ZBTB4, JAKMIP2, CD274, ARHGAP29, FMR1, DAZAP2, PNN, MSN, TANC2, TMEM50B, KMT2C, PLP1, NANOS1, CYBRD1, PHF12, HECW1, SEMA3A, CCND2, ATRN, GALNT15, SPAG9, SLC30A3, RFLNA, LNPEP, KRT222, SLC16A10, PRR12, SMIM14, C6orf15, CDC42SE1, ENTPD2, STK4, MARCHF11, BMP2, HSPA4L, IL1RAPL1, FAM222A, ZFHX4, DIS3, SPRN, FAM199X, SLC25A23, CHRND, AKAP19, SLC7A1, CLEC1B, CR2, GALNT3, GABPB1, AGPAT1, TTYH3, VPS53, SMOC2, SLC4A1, BCORL1, SYNC, PRDM16, GPR137C, EZH2, ADAMTS18, H2BW1, ZBTB11, PLAGL2, EN1, SLC24A2, SLC4A2, KDM2A, MYOZ3, WDR37, RNF38, GINM1, ATAD3C, DERA, ARID5B, KLF8, SLC12A4, ZEB1, A1CF, TET3, MYBL1, PAM, MCL1, MICB, HPS3, TEAD3, SLC22A23, PFN2, RNASE13, LHCGR, RND3, PRRX1, CCDC141, CTTNBP2NL, RWDD1, DDX31, EXT1, MFN2, UNC79, CDC42BPG, ZNF541, PRMT6, RORB, UBE2W, KLK2, HOXC6, FGF9, TBCEL, INO80D, ONECUT2, VAMP2, PPP1R18, DNAL1, FAM222B, FAM9A, CC2D1A, CLEC17A, DPF3, ITGA1, FAM171B, DSEL, PLXNC1, DYRK2, MTCH2, SRRD, MSL1, ABLIM3, NR2C1, TNFRSF8, HOXC8, TAPT1, RNASEH2C, TAGAP, LGR4, RGS11, CCDC180, ST18, RASAL3, EVL, KCNAB2, RBM33, SRSF7, EHMT1, PRTFDC1, GPATCH8, ARMC7, SLC26A7, MICA, DNAH3, UROS, NRSN2, VSTM1, PELI3, SLC6A8, SERF1A, SLC4A3, SEMA6A, IFFO2, CRISPLD1, RASGEF1A, KCNQ4, ACTR8, GJB4, PML, DEF8, AFG3L2, SPRED1, AFTPH, ZNF605, ALDH1L2, CCDC97, TGFBR2, SREBF2, UEVLD, TOX3, ZFR2, QTMAN, PTPDC1, TRIM68, TCEAL1, KCNJ2, REEP3, APP, PISD, RNF40, ARHGAP4, BAG2, PPP3R1, RBBP6, MBNL3, BARX2, CHD3, GDI1, PLA2G3, PGA3, SHH, TP73, TXNIP, IBTK, ANK2, VAT1, SEMA4G, THSD7A, SLC35B2, H3-3A, MUC22, ANKRD13B, CALM1, MFAP3L, SCAMP5, LRP2, SNX25, HCFC2, NIPA1, BPTF, PAK4, LYPD5, SMCO3, RIF1, TRIB1, DCUN1D4, UPF3A, CD52, GPR6, RPS6KA3, LEFTY1, AMER1, TMEM64, HAUS6, BCAS1, ARHGEF6, RGL1, BPIFB6, PGBD2, KNDC1, TTBK1, ATP1B3, MAGI1, DCAF7, SYDE1, HNRNPUL2, REV3L, WNK2, MAVS, PPM1H, ZNF25, MAF1, ACY1, LRRC66, LRRC20, SDCCAG8, KCNH2, KMT2E, ARID4A, NFAT5, TLNRD1, ZNF599, TBC1D9B, SYT7, SNX8, ZNF800, PCDH1, SF3B3, SIK1, SERF1B, SRGAP1, NCKIPSD, PTPN22, OXR1, USP7, RALGDS, PABPC1L2B, PABPC1L2A, OPA3, PCDH15, CPAMD8, ADI1, HMGN5, ALX4, RUNX2, SAR1B, REV1, IGF2, PPP1R14C, RSBN1, MLLT6, AGO2, FOS, YIPF7, MKRN1, GRINA, ZNF385A, EXOSC3, FNBP1L, ATXN7L2, RASSF2, AKIRIN2, AGO1, CACNA1G, MERTK, HABP4, CAMK2N1, USP13, ACVR1C, LAMP3, THAP2, CAPRIN2, AEBP2, S100A7A, CRTC2, UNKL, GPCPD1, EPB41L1, SLC6A13, UIMC1, LYSMD3, SETBP1, RSPO4, TMEM132E, KYAT3, GLIS3, EXOSC9, TMCC1, SORBS3, PELP1, RNF216, ZNF429, MCTP2, TFEC, TNFAIP1, ZBTB44, MYEOV, TNR, AEN, ADGRE2, PCYT2, CIITA, SLAMF8, BORCS7, RAB22A, CFAP20DC, WDR26, TRPM3, MFAP5, ARID4B, RSBN1L, SLC7A14, MAP3K11, SPOP, FOXO3, MAP4K1, DDI2, RAP1B, MNMIP1, COA7, PRRG1, SNX21, PLAAT4, ADD2, ALG9, GATAD2B, TULP4, DNAI7, DERL1, SH2D5, SPANXN5, EHD4, DMPK, HIKESHI, AMER2, TSEN34, CAPN6, STK17B, NOL8, STIMATE, ZNF250, ZBTB7A, SLC4A10, ITGB4, RASA1, LHX6, TPD52, IRF2BP2, MRPL42, GPANK1, PRDM8, SCRT1, WIPF3, SLC16A9, PTCH1, ADTRP, SMAD2, TNS3, ADRB1, FGF10, GRAMD1A, RNF130, IRF2, ZNF134, ODAD2, DNAJA2, MPC1, ARHGEF10, TMEM100, PRB2, OLFM3, SLC9A1, FBXO11, SON, RHOC, ANKIB1, ZNF473, KLK13, POLR2F, FLT1, ZNF367, SIK3, ARHGEF3, SLC36A1, KRT79, BMAL1, FBRS, MYSM1, NFIX, GPR62, CYB5R4, ABHD17C, ZFPM2, NCR3LG1, MARCHF3, CPEB3, SLC17A6, NRCAM, FBXL4, LIMK1, MBNL2, RAB11A, PRX, RUNDC3A, GLP2R, NTN4, TRAPPC14, PDIK1L, CTSC, RMDN1, NCAN, NPAS3, ZKSCAN8, LIN52, PLA2G2D, MAP7D2, PBK, CALU, NXF1, PPP6C, MRPL48, ZNF506, EFNB1, POGK, ZBTB41, MED8, THRA, PHACTR4, ELAVL3, ASH1L, DNAJC27, ATF6B, KCNJ5, WDCP, SIX5, HIF1AN, TOX, APIP, MAP4K5, LITAF, MEF2D, PEA15, ABTB3, MN1, EYA4, CDS2, KLHL24, RIMKLA, FRMD4A, TMPRSS11D, B3GAT3, CELF2, FAF2, CCDC120, RAB5B, PCGF5, ZDHHC8, SKIDA1, MTHFSD, NAA50, SMCHD1, TSLIG3A, MKNK1, RGS17, LONP2, FGF16, SFXN3, ZFP1, SH2B1, STK35, NKX2-3, ZKSCAN1, KIDINS220, PGBD3, ANO1, PRRC2C, FMC1-LUC7L2, NOSTRIN, TFAP4, CLOCK, VPS8, ICE1, ZNF827, DENND4C, CXCL14, TNFRSF19, ASTN1, P4HA1, FERRY3, ESR1, CFP, FAM241A, DCAF12, PRR16, DCDC2, AHRR, WNK3, FOXJ3, PTPRD, VLDLR, STRIP1, CREB1, KIF26B, HLA-E, PRDM4, C12orf76, RAB11FIP5, TEX15, RPS6KC1, ISM2, NUTM2D, ASF1A, ECI2, FRRS1L, FGD5, PTEN, CYP4F22, AHR, SNX5, SLFN5, AMT, ELN, PPP1R9B, USP3, APOBEC4, GOLM2, MEX3A, AKTIP, TESK2, HNRNPL, SMIM12, MTSS2, MTCP1, NPTXR, MMP24, ARHGAP31, MTMR3, SYNPO2L, CROT, PGLYRP4, SLC35E3, UQCC6, NPR3, ACE, INO80C, GRPEL1, PIDD1, NOVA1, CDCA7, ATXN2L, PRKAB2, ZBTB18, DCUN1D1, BCL7A, C1orf21, ARMC8, DCAF5, NTSR1, CCL22, RGMB, DDX42, SGCE, HS3ST2, ST8SIA2, ERCC4, NHSL3, TMEM106B, LRGUK, SLC8A1, AIPL1, GK, MYO1D, IMPDH1, TNFRSF11A, ESRP2, RASA4, LRRC9, DNA2, PDCD4, PKD2, PRRG4, HECTD3, FBXO3, PAK5, SLC38A7, SPOCD1, ZDHHC17, URM1, TARDBP, MAPK7, FCHSD1, SPANXN1, PCGF2, ZNF275, CDC37L1, NELFA, EIF3M, CAMTA1, EEIG2, CARD6, EPS15L1, MYO15A, PARPBP, ZNF77, TNRC6C, ASF1B, BAHD1, MTFMT, PHC3, IHO1, DLG4, CPEB2, RBM4B, MS4A4A, TUFM, POLQ, RTN1, KLHL31, USP24, VPS35, CPEB1, KRTAP1-3, CLEC16A, RNF180, ASXL2, PRKACB, GABRE, LDLRAD2, RAB15, SYT6, CEP164, SASH1, NOVA2, RGMA, FAM9B, ZSWIM4, HS3ST4, STC1, CUX1, C11orf58, TANC1, MAP1A, CLIP4, PHKA1, IGFBP4, NCKAP1, CUX2, NAA25, C6orf136, FZD3, DOK6, SUPT16H, WFS1, IRF6, SAMD4A, DYNLT3, SNX3, MYO18A, CCNJ, PTPRT, HOMEZ, SFT2D2, UBALD1, PRELP, RFTN2, TRIM6, JPH1, DENND5B, DIRAS1, PLAG1, SPOPL, CTNNBIP1, ERLIN1, ERO1A, MARCHF5, IL17REL, ULK3, HMG20B, ABCA1, FOXD2, ABRAXAS2, E2F7, ZNF532, SLAIN1, KRT2, ARL4C, ZDHHC7, CEP68, AKNA, TRIP11, PIP4K2A, SNTB1, CYTH2, RELA, LATS2, HOXD10, NLE1, GRIN2B, AKAP1, HIC2, CBLN3, MAP3K2, ONECUT3, ZNF438, SCN2A, MINK1, MAPKAP1, KCNJ6, MAP4K4, MTUS1, DSCAML1, VPS50, TRANK1, NFIC, FAH, RTBDN, CCDC38, RRAGD, AP4M1, CALHM1, IFNLR1, TNRC6A, SOX11, RRN3, EPHA4, AZIN1, RNF6, STXBP5L, SNX9, ZNF260, MIER2, MAP1B, POU2F1, BCL11A, RNF167, STX1B, FYB2, SERTAD2, DIRAS2, CFL2, ARL4D, CD44, GPR158, HIF3A, RYR2, LPCAT3, PLEKHM1, ANKRD52, ANKRD50, GNB1L, ITPRIPL2, HRK, ATP8A2, ANKRD66, IGSF11, NSMCE3, KCNG4, NOX5, HAS2, ADAMTSL5, RPL37A, PIK3R2, NCAPG2, FBXO41, WDFY1, GBE1, KREMEN1, XCR1, RECK, SRCAP, CEP170B, KMT2D, MYORG, HIPK3, PRKACA, IGFL3, SLC11A1, DKK1, APOL1, MTMR4, KCNB1, SAR1A, DPP8, NECAP1, SLC8A2, PPM1B, PIK3AP1, CDH20, BCLAF1, SPAG5, NHLRC2, POPDC1, EPSTI1, PTPN23, MIXL1, CHRNB2, ENY2, SIRPA, LHFPL2, KIF21B, SAMD12, MYO3A, PNLIPRP3, CAMTA2, RABEP1, MRPL2, CHP2, PITPNA, CCNYL1, SHC4, MAGEC3, MED12L, GLI2, ANKRD13C, SNRPB, LMOD3, COL4A4, ACSL6, HNRNPU, ARB2A, SUV39H1, CENPT, PARP8, NPIPA7, MCHR1, FLNA, MTF1, ZMYND11, SAMTOR, NBEA, AGFG2, ARMH3, NFIA, FAM107A, MSANTD4, MACIR, DERL3, ARRDC4, ZNF880, HS2ST1, CHRM2, FAM162A, MXD1, CHMP3, JPT1, CXCL1, TRIOBP, DIAPH2, PBX3, NEUROG3, FZD6, PFKFB4, STRIP2, UBASH3B, TTLL2, ANKRD55, HS3ST3B1, SLC14A1, RTL10, SLC45A2, LANCL3, SEC23A, NALF2, GPR173, JAZF1, FHOD1, SKP1, INTS14, TSPYL2, INTS6, AKAP5, DUSP2, MEGF9, TMEM170B, IDI2, SLC15A2, PCARE, MAGI3, DST, COL20A1, GRIK5, CNOT3, RAD18, ANO6, LCOR, SKA2, KLHL15, PEX19, CFAP263, GTF2IRD1, EFNA3, CAMK2A, INHBA, RPS6KA4, DMGDH, NUFIP2, HTRA2, TMEM164, NMT1, ESAM, ARHGEF17, CCDC17, TBC1D20, ZNF471, ZDHHC9, ZC3H11A, EIF4G3, BRPF1, SLAIN2, RBL1, FIBCD1, MARK1, CMTR2, SCNM1, SENP1, EIF1AD, SAV1, TNRC18, EPN3, ZNF501, HEATR5B, SUCO, RNASE4, GUCA1C, ELFN2, ELK4, SDC1, BCL6, NPLOC4, NAPEPLD, NACC1, IGSF10, MED28, UPF2, XPNPEP3, KCNC3, CNNM1, LAMP5, ZMYM2, DIP2C, TRPM6, MTDH, LPXN, ZNF629, ST3GAL5, KCNH8, KDM1B, SNX12, PROX1, EPS8, PTDSS1, MCCD1, VDR, TPBG, PPP6R1, ARK2C, CYBB, TESPA1, SYN1, AGPS, LMX1B, TSPAN9, GPSM3, SEMA6D, METTL3, LARP1, EDA, PDE4D, GPR82, MAPK9, MYT1L, ZSWIM5, MORN1, PIK3CA, ZNF2, GSX1, ATXN7L3, TET2, STK32A, FOXF2, MYRF, ABCC2, CYP26B1, GIT1, NGFR, MIER1, EPHA8, DBN1, PHLPP2, BEND7, PDCD1LG2, ZFP91, CARNMT1, DGKH, PPP1R37, CHRD, CREB3L1, B4GALT5, ZNF597, GRM5, PHLDA3, NKX3-1, ITGB8, TRMT9B, PYGO2, FASTKD2, BTG1, ATXN1L, DDR1, ZC3H12C, PAFAH1B1, KSR2, RPL7, LDLRAD3, PTGER4, HHLA2, PDE8A, DCX, RSF1, BCL2L1, PLAAT3, WDR64, ZNFX1, GPR63, HOXD8, RUBCN, UNK, TLX1, PLEKHA3, SOCS5, USP20, ABI2, SOS1, RGPD2, STUM, KPNB1, RIN3, SYT5, PKN2, RICTOR, ELMO2, NIPAL2, ZNRF3, TGFB3, SPRYD3, KMT5B, SESN3, CIP2A, LEFTY2, BLOC1S1, HEG1, NOS1AP, KMT2A, ING3, GPR12, GLCE, MANEA, HOXD11, ZNF148, KIF3B, ZBTB5, FAM168B, CAND1, EPHA5, FOXP4, SDR42E1, CT55, RNF217, NFASC, MBD2, SNRK, CADM2, PCDH7, WFDC12, FAM193B, SSX2IP, LZTS3, TSHZ2, SGIP1, NELL2, TET1, SIRT3, RAB5C, GNS, RBM45, BMPR2, CORO7, KCNA7, FMN1, PPIP5K2, RNASET2, ARL13B, GPM6A, ELAVL1, KCNN3, GYS1, RASSF5, ZNF711, ENO3, SHROOM1, SOBP, UBE2B, PTPN4, TRPS1, PSD3, MASP1, RHOF, GPR34, TBR1, GTPBP4, CFAP43, CACNA2D2, ATAD2, PIP4K2B, HNRNPUL1, WDR36, CYP4A22, GSTM3, ERRFI1, EXPH5, PAQR3, KCTD16, SS18L1, MAP3K9, ZBTB8A, SMYD5, KCNS2, ARIH1, TOGARAM2, FGD4, STAT6, RIMBP2, PGBD5, ZNF324B, CSF3, CABCOCO1, MCOLN2, DMWD, SOX6, LCLAT1, JAKMIP1, MBNL1, BTRC, ARF3, OR9A4, RAB3B, CGAS, AVL9, MS4A4E, XRRA1, EIF2S1, SYNGAP1, HBP1, KIAA1958, PLAC8, CPLX2, SACK1F, MIB1, LMBR1, ROCK2, MGAT4B, UCHL5, SYT13, STX7, KDM6B, STXBP1, HECTD2, SGCA, DERL2, RABGAP1, CXCL12, KMT5C, IKZF2, FAM169A, MECP2, CFAP45, PHKG2, EEF1G, EMILIN3, KLK10, MYLK2, GCM1, NR2F2, TSHZ3, SFTPA1, DDHD1, PPP1R1C, SMNDC1, SEL1L2, RTN4RL1, RCOR3, FYCO1, FAM9C, RASAL1, JAK1, CMIP, FAM110C, TFE3, RDX, PRDM10, TRABD2A
Column: NIHMS1632644-supplement-1.xlsx-TableS6-Table_S6_Target_genes_for_miR-6859-1-3p_miR-4472-2-5p_miR-8078-3p_miR-302c-3p_miR-1273a-3p_and_miR-1273d-3p
Caption: exome sequencing (WES). Each patient’s age, aneuploidy rate, and group assignment are listed in **Table S1**

Paper: PMC7987713
